Paper: PMC10256964
Source: Rummagene, which extracts columns of genes from supplementary tables. Genes are given as human symbols even where the study used another organism, and not in the table's order.

Column: 41467_2023_39200_MOESM4_ESM.txt--gene-name
Caption: Using the chromosomal GENCODE25 annotation (release 26), we started with **1**  Supplementary Data 1
Genes (2205): A2M, AARS1, ABCA2, ABCA5, ABCB6, ABCD4, ABCE1, ABHD11, ABHD14A-ACY1, ABHD16A, ABI3BP, ABR, ACAA1, ACAD10, ACAD8, ACADM, ACADVL, ACAN, ACAP1, ACBD4, ACE, ACHE, ACKR2, ACOT8, ACOX3, ACP2, ACP5, ACP6, ACSF2, ACSF3, ACSL1, ACTB, ACTL6B, ACTN1, ACTR10, ACY1, ADAD2, ADAM15, ADAM28, ADAM8, ADAMTS10, ADAMTS13, ADAP2, ADAT1, ADCY4, ADCY6, ADD2, ADGRG1, ADGRV1, ADH5, ADHFE1, ADNP, ADPRH, ADRM1, ADSL, AFF4, AFG2B, AFMID, AGA, AGAP3, AGBL2, AGER, AK1, AKR1E2, AKR7A2, AKT2, ALB, ALDH3A1, ALDH3A2, ALDH4A1, ALDH7A1, ALDH8A1, ALDOA, ALDOC, ALG13, ALG3, ALG9, ALKBH3, ALKBH6, ALPL, AMDHD2, AMHR2, AMPD2, AMY2A, AMY2B, ANAPC11, ANAPC15, ANAPC5, ANAPC7, ANGEL2, ANGPTL1, ANK1, ANK3, ANKHD1, ANKRA2, ANKRD37, ANKRD52, ANKRD53, ANKRD54, ANKRD6, ANKRD9, ANKS1B, ANKS3, ANLN, ANP32E, ANXA2, AOC3, AOPEP, AP1G1, AP1G2, AP1M2, AP2M1, AP2S1, AP3S1, AP4B1, AP4M1, APBB1, APBB3, APEH, APH1A, APOC1, APOO, APPL2, AQP4, ARFGAP1, ARFRP1, ARG1, ARHGAP33, ARHGAP4, ARHGAP45, ARHGAP9, ARHGDIA, ARHGEF19, ARHGEF4, ARHGEF7, ARHGEF9, ARID4A, ARIH2, ARL1, ARMC9, ARMCX2, ARNT2, ARPP21, ARRB2, ASB1, ASB2, ASCC2, ASH2L, ASIC3, ASNS, ASPDH, ASPH, ASPSCR1, ATAD3B, ATAD3C, ATAT1, ATF7IP, ATG12, ATG13, ATG16L2, ATG4B, ATG4D, ATG9B, ATP2B1, ATP2C1, ATP5F1B, ATP5MC1, ATP5PB, ATP6V0B, ATP6V0E2, ATP7B, ATPAF2, ATR, ATXN2, ATXN2L, AUH, AURKB, AXDND1, AZIN2, B3GALNT1, B4GALNT1, B4GALT4, BABAM1, BABAM2, BACC1, BACE1, BAG6, BAP1, BAZ2B, BBC3, BBIP1, BBS1, BCAP29, BCAT1, BCKDK, BCL2L11, BCLAF1, BCO2, BCS1L, BET1L, BICDL1, BIRC2, BIRC5, BIRC6, BKGD, BLMH, BLOC1S1, BLOC1S6, BLTP2, BMF, BOD1, BORCS5, BORCS8-MEF2B, BPNT1, BRCA1, BRSK2, BSCL2, BSG, BTN2A1, BTN2A2, BTN3A2, BUB1, BUD23, BUD31, BZW2, C12orf43, C12orf57, C14orf39, C1QTNF1, C1RL, C1S, C2, C20orf96, C2orf92, C6orf136, C8orf58, C9orf78, CA10, CA9, CABYR, CACFD1, CACNA1A, CACNA1D, CACNB3, CACYBP, CALM3, CALML4, CAMK1, CAMK2A, CAMTA2, CAPN1, CAPN12, CAPN3, CAPNS1, CAPRIN1, CAPRIN2, CAPS2, CARMIL2, CARNS1, CARS2, CASP1, CASP10, CASP4, CASP6, CAST, CASTOR1, CATSPERG, CBR4, CCAR1, CCAR2, CCDC126, CCDC28B, CCDC66, CCDC74B, CCDC78, CCDC90B, CCDC9B, CCHCR1, CCNB1IP1, CCNB2, CCND3, CCNDBP1, CCNG1, CCNQ, CCNY, CCT5, CCT6A, CCT8, CCZ1B, CD151, CD1E, CD22, CD40, CD44, CD46, CD59, CD79B, CD82, CD9, CDC23, CDC25B, CDC42BPB, CDC45, CDC73, CDCA7, CDH3, CDHR5, CDIN1, CDIPT, CDK10, CDK4, CDK5, CDK5RAP1, CDK5RAP2, CDPF1, CELF1, CELF6, CENPK, CENPS-CORT, CENPT, CENPU, CEP15, CEP162, CEP192, CEP250, CEP350, CEP41, CEP57, CEP76, CERS4, CERS5, CES1, CES4A, CFAP119, CFAP44, CFAP65, CFAP68, CFAP69, CFAP91, CFL1, CHCHD10, CHD2, CHD3, CHEK1, CHFR, CHGA, CHI3L2, CHIA, CHIT1, CHMP1A, CHMP3, CHMP7, CHRD, CHRNB1, CHTF18, CIAO3, CIART, CIDEC, CIMAP1B, CIMAP3, CIRBP, CIT, CIZ1, CKAP2, CKAP2L, CKB, CKMT2, CLCN2, CLCNKA, CLDN7, CLDND1, CLEC10A, CLEC18A, CLEC18C, CLEC4E, CLEC5A, CLIP4, CLK1, CLK2, CLK4, CLN3, CLNS1A, CLPP, CMTM2, CMTM3, CNKSR1, CNOT10, CNOT8, CNP, CNPY2, COCH, COG4, COL11A1, COL16A1, COL20A1, COL3A1, COMMD3, COMMD3-BMI1, COPRS, COPS3, COPS5, COPS6, COPS7A, COPS7B, COPZ1, COPZ2, COQ8B, CORO1A, CORO1C, CORO6, CORO7, CP, CPNE3, CPNE4, CPNE6, CPT1B, CPT1C, CRACR2B, CRAMP1, CRBN, CREBBP, CRELD2, CREM, CRIP2, CRIP3, CRLS1, CROCC, CRYGN, CRYZL1, CSF1, CSF3R, CSN1S1, CSNK1D, CSTPP1, CTC1, CTCFL, CTDNEP1, CTNNA1, CTNND1, CTNND2, CTNS, CTRB2, CTSA, CTSB, CTSK, CTU2, CUL3, CUL4A, CUL5, CUL9, CUX1, CXXC1, CYB561, CYB561A3, CYB5R1, CYBC1, CYLD, CYP17A1, CYP1A1, CYP26B1, CYP2A6, CYP2A7, CYP2E1, CYP2R1, CYP4F3, CYP4F8, CYTH2, D2HGDH, DAAM1, DAB2, DALRD3, DAO, DAXX, DAZ1, DCAF11, DCAF17, DCAF8, DCP2, DCTD, DCTN1, DCTN2, DCUN1D4, DDAH2, DDB2, DDHD2, DDR1, DDX19A, DDX20, DDX25, DDX3X, DDX4, DDX41, DDX47, DDX49, DDX5, DDX55, DEDD, DEDD2, DEF8, DEK, DENND1C, DENND3, DENND4B, DENND5A, DENND6A, DEPDC1, DERL2, DGAT2, DGKA, DGKQ, DHPS, DHRS7, DHRS7B, DHRS9, DHX35, DHX36, DHX40, DHX58, DIABLO, DKC1, DKK3, DKKL1, DLGAP4, DLST, DMAC2L, DMKN, DMTF1, DMXL2, DNAAF5, DNAH17, DNAJA4, DNAJB2, DNAJC10, DNAJC16, DNAJC17, DNAJC18, DNAJC7, DNALI1, DNASE1L1, DNASE2, DNHD1, DNPEP, DNTTIP1, DNTTIP2, DOC2A, DOCK5, DOK2, DOK3, DOK4, DONSON, DPEP2, DPH2, DPH5, DPH6, DPH7, DPP3, DPP7, DPP8, DPY19L2, DQX1, DRAM2, DRC3, DRG1, DROSHA, DTNB, DUS1L, DUS2, DUS3L, DUSP12, DUSP15, DYNC1LI2, DYNLRB2, DZANK1, EBF4, ECE2, ECM1, EDNRA, EDRF1, EEF1D, EEF2KMT, EFEMP1, EFEMP2, EFL1, EFNA1, EFNA3, EFTUD2, EGFL7, EGLN2, EHBP1, EIF1AD, EIF2AK1, EIF2D, EIF3B, EIF3E, EIF3J, EIF3M, EIF4A1, EIF4E2, EIF4G1, EIF4G2, EIF5, EIF6, ELAC2, ELAPOR2, ELMO2, ELMO3, ELMOD3, ELOB, ELOVL1, ELP2, ELP3, ELP6, EMC4, EME1, EML2, ENDOV, ENGASE, ENKD1, ENO2, ENOSF1, ENTPD2, ENTREP3, EPB41L2, EPHB4, EPHB6, EPN3, EPOR, EPS8, EPS8L1, ERAL1, ERAP2, ERCC1, ERCC2, ERG, ERI3, ERMARD, ESPN, ESR2, ESRP2, ESRRA, ETNK2, ETNPPL, ETV4, EVA1C, EVL, EXD1, EXD3, EXO1, EXOC3L1, EXOC3L4, EXOC5, EXOC7, EXOG, EXOSC1, EXOSC2, EXOSC3, EXOSC8, EXOSC9, EZH1, FAAP100, FAAP20, FADS1, FAM107B, FAM131A, FAM131B, FAM135A, FAM153A, FAM184A, FAM204A, FAM217A, FAM221A, FAM3A, FAM53C, FANCG, FARSA, FASTKD1, FASTKD3, FBL, FBP1, FBXL19, FBXL8, FBXO22, FBXO38, FBXO4, FBXO7, FCER2, FCGR2A, FCGR3B, FCGRT, FCHO1, FCHSD1, FCHSD2, FCRL3, FCRLA, FDFT1, FDXR, FERRY3, FES, FEZ1, FEZ2, FGF17, FGFR2, FGFR3, FGGY, FGL1, FHL1, FIS1, FKBP10, FKBP8, FKRP, FLACC1, FLII, FLOT1, FLOT2, FLT3LG, FLVCR2, FMO2, FNBP1, FNBP4, FNDC4, FNTA, FOLR2, FOSB, FOXM1, FOXRED1, FPGS, FRAS1, FRMD8, FTCD, FUOM, FUZ, FXR1, FXYD4, FXYD6, FYRD1, G2E3, G3BP2, GAA, GABARAPL1, GABARAPL2, GABBR1, GABRA5, GABRB2, GABRE, GADD45A, GAK, GAL3ST4, GALC, GALE, GALNT6, GARNL3, GASK1B, GATD1, GBA1, GBP3, GCC2, GCDH, GCKR, GCLM, GDPD2, GDPD5, GFI1B, GGA1, GGCT, GGH, GGT1, GH1, GHDC, GHRHR, GHRL, GIPC1, GIPR, GIT2, GJB6, GK, GLDC, GLI4, GLIPR2, GLT8D1, GLYCTK, GMFG, GMIP, GMPR2, GNAS, GNB2, GNB5, GNL3, GNPDA2, GOLGA4, GP2, GPAA1, GPBP1L1, GPD1, GPHN, GPN3, GPR108, GPR137, GPR162, GPRASP3, GPS1, GPX3, GPX4, GRB7, GRIA2, GRINA, GRPEL2, GSDMB, GSG1L, GSN, GSTM2, GSTM4, GSTO2, GSTP1, GSTZ1, GTF2A1L, GTF2H2C, GTF3A, GTPBP3, GTSF1, GUCD1, GUCY1B1, GUF1, GUK1, GUSB, GYG2, HACL2, HAL, HARS1, HARS2, HAUS4, HAX1, HBS1L, HDAC11, HDAC3, HDAC6, HDAC8, HEATR6, HEG1, HENMT1, HERC3, HERPUD1, HEXD, HFE, HHATL, HIF3A, HIKESHI, HJURP, HLA-DMA, HLA-DQB1, HLA-F, HM13, HMBS, HMGCR, HMGN1, HNRNPA1, HNRNPD, HNRNPH1, HNRNPM, HNRNPU, HNRNPUL1, HOXB3, HPCA, HPGD, HPS4, HPS5, HRC, HSCB, HSD11B1L, HSD17B10, HSD17B14, HSD17B3, HSDL2, HSF1, HSF4, HSPA8, HSPA9, HTR2A, HYPK, IAH1, ICE2, IFFO1, IFI27, IFI44, IFITM10, IFRD2, IFT122, IFT38, IFT57, IKZF4, IKZF5, IL10RA, IL11RA, IL17RC, IL17RE, IL18RAP, IL32, IL4R, IL7, IL7R, ILK, IMP4, IMPDH1, IMPDH2, INCA1, ING4, INPP5J, INPP5K, INPPL1, INSIG2, INTS10, INTS11, INTS14, INTS8, IPO4, IQCJ-SCHIP1, IQGAP1, IQSEC2, IRAG1, IRAK1, IRF1, IRF3, IRF4, IRF7, IRF9, IST1, ISYNA1, ITGA2B, ITGA6, ITGB1BP1, ITGB3BP, ITGB5, ITGB6, ITIH3, ITIH4, ITM2A, ITM2C, ITPA, ITPRID2, IVD, IZUMO3, JKAMP, JMJD6, JMJD8, KANK2, KANSL2, KAT7, KATNIP, KBTBD3, KCNAB3, KCNJ16, KCNK7, KCNQ2, KCTD9, KDM2A, KDM5C, KDM5D, KDM6A, KHSRP, KIAA0319L, KIAA0586, KIAA0753, KIAA1191, KIF12, KIF3A, KIFBP, KIFC3, KLC2, KLC4, KLHDC4, KLHDC8A, KLHL22, KLHL23, KLK4, KLK6, KLK8, KLRD1, KMT2A, KMT5A, KMT5C, KRI1, KRIT1, KRT13, KRT4, KRT73, KRT8, KRTCAP3, KRTDAP, KYAT3, L1CAM, L3MBTL3, LAIR1, LAMA5, LAMTOR1, LAMTOR2, LAMTOR4, LARGE2, LARP1, LARS1, LARS2, LAS1L, LAT, LAT2, LCP2, LENG8, LETMD1, LGALS3BP, LGALS8, LGALS9C, LGI1, LIAS, LIG3, LILRA2, LILRB1, LILRB2, LIMS2, LIN7B, LIPE, LIPT1, LLGL2, LMAN1L, LMAN2L, LMBR1L, LMO3, LNPK, LOX, LRRC34, LRRC37B, LRRC45, LRRC49, LRRC8A, LRSAM1, LSM2, LSP1, LST1, LTB, LTBP3, LTBP4, LTBR, LTC4S, LTO1, LUC7L3, LYNX1, LYPLA1, LYPLA2, LZTFL1, MACF1, MAD1L1, MAD2L1, MADCAM1, MADD, MAGIX, MAMDC4, MAN2A2, MAN2B1, MAN2C1, MANBA, MAP1S, MAP3K10, MAP3K19, MAP3K20, MAP3K6, MAP3K7CL, MAP3K8, MAP4K2, MAP7, MAPDA, MAPK10, MAPK12, MAPK15, MAPKAP1, MAPKBP1, MAST4, MATCAP1, MATR3, MAU2, MAZ, MBD5, MBD6, MBIP, MBNL1, MBNL3, MBOAT7, MBP, MCAM, MCEMP1, MCM10, MCM3, MCM5, MCM9, MCOLN1, MCRIP1, MCRIP2, MCRS1, MDFI, MDK, MECOM, MECP2, MED15, MED16, MED17, MED24, MED31, MEF2D, MEGF11, MEI1, MEIS1, MEIS2, MEIS3, MEMO1, METAP1D, METAP2, METTL1, METTL25B, METTL5, METTL9, MFAP5, MFF, MFGE8, MFN2, MFNG, MFSD1, MFSD11, MFSD8, MGAT4B, MGST1, MIA, MIB2, MIF4GD, MIGA2, MIIP, MILR1, MKNK1, MKNK2, MKRN2OS, MKS1, MLC1, MLH1, MLLT10, MLPH, MLST8, MLX, MMEL1, MMP19, MNMIP1, MOG, MOGS, MOK, MON1B, MORF4L1, MORN1, MOSPD3, MPDU1, MPHOSPH9, MPI, MPP1, MPP2, MPZL1, MRO, MROH6, MRPL3, MRPL43, MRPL46, MRPL9, MS4A14, MS4A2, MS4A6A, MSH5, MSL3, MSRB1, MST1, MSTO1, MT3, MTERF4, MTF2, MTFR1L, MTHFD2, MTHFD2L, MTHFSD, MTMR11, MTNAP1, MTRF1L, MTRR, MTX1, MUC1, MUC15, MUC4, MUS81, MVK, MVP, MX1, MXD3, MXRA8, MYBPC1, MYD88, MYEF2, MYG1, MYL4, MYO15B, MYO1A, MYO5A, MYO9A, MYOT, N4BP2L2, NAA10, NAA30, NAA60, NAALADL1, NAB2, NADK, NAGK, NAGLU, NAPG, NAPRT, NAPSA, NARS1, NAT9, NBEAL2, NBPF14, NBPF15, NCOR2, NDRG2, NDUFA10, NDUFA12, NDUFA7, NDUFAB1, NDUFAF7, NDUFV1, NECAB2, NECAB3, NECAP2, NEDD1, NEDD4L, NEIL1, NEIL2, NEK4, NEK9, NEURL4, NFE2L1, NFKBID, NFKBIE, NFKBIZ, NHLRC3, NICN1, NISCH, NKIRAS2, NKX2-1, NLRC5, NLRX1, NME2, NME4, NMNAT3, NMRK2, NOB1, NOL11, NOL3, NOLC1, NOP53, NPEPPS, NPM2, NPM3, NPR2, NPRL3, NR1H2, NR1H3, NR1I3, NRBP2, NREP, NRM, NRSN2, NSFL1C, NSG1, NSMF, NSRP1, NSUN2, NT5C2, NT5DC2, NTHL1, NTPCR, NTRK3, NTS, NUBP1, NUMBL, NUP214, NUP42, NUP58, NUP85, NUP93, NUTM1, NVL, NXF1, OARD1, OAT, OAZ3, OBSL1, OCEL1, ODF2, ODF2L, OGDHL, OGFOD2, OGG1, OPALIN, ORAI2, ORMDL2, OSBP2, OXA1L, P2RY6, P3H4, P4HB, PABPC4, PACRGL, PACSIN3, PAEP, PAF1, PAIP1, PAK4, PAM16, PAN2, PANK4, PAOX, PAPOLA, PAQR3, PARP10, PARP12, PARP2, PARP6, PARP8, PARVG, PAX6, PAX8, PAXX, PBXIP1, PCBP2, PCBP4, PCCB, PCK2, PCLAF, PCM1, PCNX3, PCSK4, PCYT2, PDCD4, PDCD5, PDCD6, PDCD6IP, PDE4C, PDE6B, PDGFA, PDLIM1, PDLIM4, PDXK, PDZK1IP1, PEDS1, PER1, PEX16, PEX19, PEX2, PEX5, PEX5L, PFAS, PFDN1, PFKM, PGAP1, PGAP3, PGAP6, PGD, PGF, PGM3, PGPEP1, PHB1, PHB2, PHF1, PHF12, PHF20, PHF23, PHKB, PHOSPHO2, PHYH, PHYKPL, PI4KB, PIBF1, PICALM, PICK1, PIEZO1, PIGA, PIGG, PIGL, PIGN, PIGQ, PIGT, PIH1D1, PIK3C3, PIK3CB, PIK3IP1, PIK3R1, PIK3R3, PIK3R5, PILRB, PIP5K1A, PISD, PITPNA, PITPNM1, PITRM1, PIWIL2, PKD1, PLA2G15, PLA2G4C, PLA2G4F, PLA2G6, PLAC8, PLCG2, PLD2, PLEKHA4, PLEKHB1, PLEKHS1, PLK3, PLOD3, PLRG1, PLTP, PLXNC1, PLXND1, PMEL, PML, PMP22, PMPCA, PMS1, PNCK, PNKP, PNLIPRP1, PNN, PNPLA4, PNPLA6, PNPLA7, PNPO, POC5, PODNL1, POFUT1, POFUT2, POGZ, POLA2, POLB, POLE2, POLG, POLG2, POLL, POLM, POLR1B, POLR2E, POLR2H, POLR2J3, POLR3D, POP5, PORCN, POU2F1, POU6F1, PPCDC, PPFIA1, PPFIBP2, PPHLN1, PPIL3, PPM1M, PPM1N, PPOX, PPP1CA, PPP1R12A, PPP1R13L, PPP1R14A, PPP1R1B, PPP1R7, PPP2R1B, PPP2R3C, PPP2R5C, PPT2, PPWD1, PRAME, PRCD, PRDM15, PRDM2, PRDX2, PREB, PRKAB2, PRKACB, PRKAG2, PRKCZ, PRKD2, PRKDC, PRKRA, PRKRIP1, PRMT2, PRMT2IP, PRMT3, PRMT5, PRMT7, PRMT9, PROCA1, PRODH, PROSER1, PRPF8, PRPSAP2, PRR3, PRRT1, PRRT2, PRSS16, PRSS27, PRXL2B, PSEN2, PSG4, PSMA3, PSMA4, PSMC5, PSMC6, PSMD2, PSME2, PSME3, PSMG1, PSTK, PSTPIP1, PTBP1, PTCD3, PTCH1, PTGS1, PTK2, PTMA, PTOV1, PTPN7, PTS, PTTG1IP, PUF60, PUM1, PUSL1, PYCR1, PYCR2, QDPR, QTRT2, R3HDM1, R3HDM2, RAB17, RAB25, RAB34, RAB37, RAB5IF, RABEP2, RABEPK, RABGGTB, RABL2B, RACGAP1, RACK1, RAD51AP1, RAD51C, RAD51D, RAD52, RAD54L, RALGDS, RAMP2, RARG, RASA4, RASA4B, RASSF1, RAVER1, RBCK1, RBIS, RBM3, RBM34, RBM38, RBM39, RBM5, RBM6, RBMX, RCCD1, RDH11, RDH5, RECQL5, REEP2, REG3G, RELA, RENBP, REPS1, RETN, REXO2, REXO4, RFC2, RFK, RFXANK, RGL2, RGL3, RGR, RGS11, RGS12, RGS14, RGS4, RGS8, RHBDL1, RHOC, RHOH, RHOQ, RHOT1, RHOT2, RILP, RIN1, RINL, RIPOR1, RIT1, RMC1, RMND5B, RNF138, RNF14, RNF167, RNF214, RNF31, RNF40, RNFT1, RNH1, RNMT, RNPS1, ROBO3, RPAP1, RPAP3, RPH3A, RPL13A, RPL17, RPL17-C18orf32, RPL21, RPL27, RPL27A, RPL30, RPL36A, RPL37, RPL6, RPL7L1, RPS15A, RPS3, RPS5, RPS6KA1, RPS6KB2, RPS6KC1, RPS6KL1, RPUSD1, RSAD1, RSRC2, RTEL1, RTN2, RTRAF, RTTN, RUBCNL, RUFY2, RUFY3, RUNX1, RUSF1, RWDD1, RXRB, RYR3, S100A13, S100A14, SAMD10, SAMD11, SANBR, SAP30BP, SAPCD1, SAT1, SCAMP3, SCAMP4, SCAP, SCNN1A, SCPEP1, SCRIB, SCRN1, SCRN2, SDCBP, SDHC, SDHD, SDR39U1, SEC14L2, SEC16A, SEC31B, SEH1L, SELE, SELENBP1, SELENOW, SEMA4A, SEMA4D, SEMA4F, SEMA4G, SEPHS1, SEPSECS, SEPTIN1, SEPTIN12, SEPTIN4, SEPTIN5, SEPTIN7, SERPINA1, SERPINF1, SERPING1, SETD5, SETD7, SEZ6L2, SF1, SF3B2, SFTPA2, SFTPC, SFXN4, SGCA, SGK1, SH2D3C, SH2D6, SH3BP1, SH3BP2, SH3BP4, SH3YL1, SHARPIN, SHKBP1, SHMT2, SIDT2, SIGLEC11, SIRPB2, SIRT1, SIRT3, SIRT6, SIT1, SKIC2, SKIC8, SLAIN1, SLBP, SLC11A1, SLC11A2, SLC12A4, SLC12A9, SLC14A1, SLC16A3, SLC16A5, SLC22A17, SLC24A5, SLC25A14, SLC25A19, SLC25A29, SLC25A36, SLC25A39, SLC26A11, SLC26A6, SLC2A3, SLC2A4RG, SLC2A8, SLC35A2, SLC35A3, SLC35B1, SLC35B2, SLC35E1, SLC37A3, SLC38A2, SLC38A9, SLC39A1, SLC39A11, SLC39A13, SLC39A4, SLC39A5, SLC39A6, SLC39A8, SLC3A2, SLC43A3, SLC44A2, SLC44A3, SLC44A4, SLC46A1, SLC4A5, SLC50A1, SLC51A, SLC5A6, SLC66A2, SLC66A3, SLC6A12, SLC6A13, SLC75A1, SLC7A7, SLFN13, SLTM, SLX1A, SMAD2, SMARCA2, SMARCC2, SMARCD1, SMARCD2, SMARCD3, SMARCE1, SMC4, SMG1, SMIM7, SMN2, SMPD1, SMUG1, SNAP47, SNCB, SNF8, SNRNP70, SNRPC, SNRPG, SNX5, SORBS2, SORBS3, SP100, SP140L, SP3, SPACA3, SPAG4, SPAG8, SPARCL1, SPATA20, SPATA3, SPATS2, SPEG, SPG11, SPHK2, SPNS1, SPNS2, SPO11, SPOCD1, SPOUT1, SPRYD3, SPTB, SRCIN1, SREBF1, SRI, SRP19, SRPX2, SRRM2, SRSF11, SRSF7, SS18, SSB, SSH1, SSH3, SSR2, ST3GAL4, ST3GAL6, ST6GALNAC4, ST7L, STAP2, STARD3, STAT1, STAT2, STAT5A, STAT6, STATH, STING1, STK16, STK25, STOML2, STPG1, STRAP, STT3A, STX8, STXBP2, SUB1, SUCLA2, SUGP1, SUMF2, SUMO1, SUN1, SUN2, SUPT20H, SUV39H2, SYBU, SYDE1, SYF2, SYNCRIP, SYNE1, SYNE2, SYNGR2, SYT1, SYT17, SYT5, SYTL2, SYVN1, TAC1, TACC1, TAF1C, TAF1D, TAF9, TAMM41, TAOK3, TAPBPL, TAPT1, TARBP1, TARBP2, TARDBP, TARS2, TASOR, TBC1D10C, TBC1D17, TBC1D2, TBC1D23, TBC1D24, TBC1D7, TBCCD1, TBCD, TBL2, TBP, TBXAS1, TCF4, TCIRG1, TCN1, TCOF1, TCP1, TCP11, TCTN1, TDP1, TEAD2, TECR, TEDC1, TERF1, TESK1, TEX261, TEX264, TEX30, TF, TFAP2A, TFIP11, TFR2, TGFBI, TGIF1, TH, THAP3, THBS3, THEMIS2, THOC1, THOC3, THOC5, THYN1, TIMM44, TIMM50, TIMM9, TIMMDC1, TIMP1, TINAGL1, TJP2, TLE2, TLE4, TLE6, TLK2, TLR1, TM4SF1, TM6SF2, TM7SF3, TMBIM1, TMBIM6, TMC6, TMED1, TMEM106A, TMEM106C, TMEM123, TMEM129, TMEM130, TMEM134, TMEM138, TMEM143, TMEM14B, TMEM14C, TMEM150A, TMEM150B, TMEM161A, TMEM164, TMEM176A, TMEM184A, TMEM205, TMEM214, TMEM220, TMEM235, TMEM237, TMEM253, TMEM258, TMEM50A, TMEM62, TMEM68, TMEM71, TMEM79, TMEM87A, TMEM94, TMEM98, TMEM9B, TMPO, TMPRSS5, TMTC4, TMUB2, TNFAIP1, TNFAIP2, TNFRSF25, TNIP2, TNK2, TNNT1, TNNT3, TNPO1, TNR, TOLLIP, TOM1L1, TOMM40L, TOP2B, TOPBP1, TOR3A, TOX4, TP53INP2, TPCN1, TPM3, TPM4, TPO, TPRA1, TPRKB, TRAPPC13, TRAPPC14, TRAPPC4, TRIM16, TRIM37, TRIM65, TRIM68, TRIOBP, TRIP10, TRMT2B, TRO, TRPT1, TSEN2, TSEN54, TSGA10, TSLIG3A, TSLIG3C, TSN, TSPAN1, TSPAN4, TSPOAP1, TSR3, TSSK4, TTC12, TTC21A, TTC23, TTF1, TTF2, TTLL3, TTLL4, TTLL6, TTYH1, TUBA4A, TUBB6, TUBD1, TUBE1, TUBG2, TULP2, TVP23B, TXNL1, TXNRD1, TYMS, TYW1, UAP1L1, UBA2, UBA3, UBA7, UBAP1, UBAP2, UBE2C, UBE2D3, UBE2E1, UBE2F, UBE2I, UBE2Z, UBE3A, UBE3B, UBL4A, UBR1, UBR7, UBTF, UBXN11, UBXN6, UBXN8, UGT3A1, UMPS, UNC5CL, UNG, UPF3A, UPP1, UQCC1, UQCRC1, UROD, USE1, USF1, USF2, USP19, USP2, USP28, USP30, USP35, USP4, USP40, USP53, USP54, UTP15, UTP23, UXT, VASH2, VAT1, VAV1, VDAC3, VMP1, VPS11, VPS29, VPS33B, VPS35, VPS39, VPS51, VPS52, WARS1, WAS, WASHC2C, WASHC4, WBP2, WDHD1, WDR18, WDR19, WDR25, WDR41, WDR54, WDR59, WDR70, WDR90, WDR97, WFDC3, WHR1, WIPI1, WIZ, WNK4, XAF1, XIAP, XPNPEP1, XRCC3, XRRA1, YAF2, YIPF2, YIPF3, YJU2B, YPEL4, YPEL5, YWHAZ, YY1AP1, ZBBX, ZBTB48, ZC3H14, ZC3H7A, ZC3HC1, ZCWPW1, ZDHHC16, ZDHHC5, ZEB2, ZFAND5, ZFPL1, ZFR, ZFX, ZFYVE19, ZFYVE27, ZMYM3, ZMYM6, ZMYND10, ZMYND11, ZMYND15, ZNF107, ZNF133, ZNF140, ZNF142, ZNF143, ZNF146, ZNF195, ZNF248, ZNF266, ZNF274, ZNF3, ZNF331, ZNF33B, ZNF384, ZNF385A, ZNF397, ZNF410, ZNF420, ZNF433, ZNF451, ZNF507, ZNF511, ZNF521, ZNF532, ZNF548, ZNF561, ZNF570, ZNF577, ZNF615, ZNF639, ZNF684, ZNF691, ZNF692, ZNF7, ZNF706, ZNF707, ZNF717, ZNF75A, ZNF780A, ZNF789, ZNF875, ZNG1A, ZNG1E, ZNG1F, ZNHIT3, ZPR1, ZSWIM7, ZWILCH, ZYX

Column: 41467_2023_39200_MOESM5_ESM.txt--gene-name
Caption: When applying the EMATS criteria to individual tissues, we uncovered 687 tissue-specific EMATS genes, **2**  Supplementary Data 2
Genes (678): A2M, AARS1, ABCE1, ABR, ACAN, ACP5, ACP6, ACSL5, ACTN1, ADAM28, ADAMTS13, ADHFE1, ADORA1, ADPRH, AFF4, AFG2B, AGBL2, AGO2, AKT1, ALB, ALDH4A1, ALG8, AMHR2, AMY2A, ANKRD53, AOX1, AP1M2, AP2M1, AP3D1, APLP2, AREL1, ARHGAP21, ARHGEF2, ARHGEF4, ARMC9, ARNT2, ARPP21, ASB1, ASL, ASPDH, ATF7IP, ATF7IP2, ATG9B, ATP13A2, ATP6V0A1, ATP6V1D, ATPAF2, ATXN2L, AUH, AXDND1, B4GALNT1, BACE1, BAIAP2L2, BAIAP3, BAZ2B, BBC3, BCAN, BDH1, BET1L, BFAR, BIN1, BPNT1, BRCA1, BRD3, BRSK2, BTBD3, BTN2A1, BTN2A2, C12orf43, C14orf39, C19orf44, C5orf22, CA1, CA10, CA9, CACFD1, CACNA1D, CALM1, CAMK2A, CASP4, CBLN2, CCDC136, CCDC28B, CCNE1, CCNY, CCZ1B, CDC25B, CDC45, CDCA7, CDHR5, CDIN1, CDIPT, CDK18, CDK8, CELF6, CEP162, CERCAM, CES1, CFAP44, CFI, CHIT1, CHMP3, CIMAP3, CKAP2, CKAP2L, CKMT2, CLEC18C, CLEC4A, CLNS1A, CMTM2, CNEP1R1, CNOT1, CNOT8, COL11A1, COL20A1, COL3A1, COL4A5, COMMD3, COPS3, COPS5, CP, CPNE1, CPNE4, CPNE6, CPT1C, CRAMP1, CREBBP, CSF1, CSF3R, CTCFL, CTNNA1, CTNND2, CUL3, CUL5, CUX1, CYP17A1, CYP2A6, CYP2A7, CYP4F11, CYP4F3, DAO, DAPK1, DARS2, DCTN1, DCUN1D4, DDX11, DDX24, DDX4, DDX46, DDX47, DDX54, DDX55, DEDD2, DENND2A, DENND2B, DENND5A, DENND6A, DEPDC5, DGAT2, DGKQ, DHRS7B, DHX35, DKKL1, DMAC2L, DNAJC10, DNAJC7, DNM1L, DNTTIP2, DOCK2, DPH1, DPY19L4, DRC3, DTNA, DUSP10, DYNLRB2, EBF4, ECM1, EFEMP2, EHBP1L1, EIF2AK1, EIF3B, EIF3J, ELAPOR2, ELMO2, ELMOD3, ELP5, EPB41L3, EPB42, EPHA1, EPHB4, EPHB6, ERAP2, ERG, ESR2, ETNK2, EVA1C, EXO1, EXOC3L4, EXOC5, EXOG, FAM111B, FAM131B, FAM153A, FAM204A, FANCA, FBXL5, FBXO38, FBXO4, FBXO9, FCHSD1, FCRL3, FCRLA, FEZ1, FGFR2, FGFR3, FGGY, FGL1, FLNA, FLOT2, FLVCR2, FMO2, FRAS1, FUZ, FXR1, FXYD4, G2E3, GAA, GABRB2, GAL3ST4, GAPVD1, GARNL3, GATB, GCFC2, GCKR, GDPD2, GEMIN8, GH1, GHDC, GHRHR, GIT1, GK, GLDC, GOLIM4, GPHN, GPN3, GPRASP3, GRAMD1A, GRIA2, GSTA4, GTF2A1L, GTF2H1, GTPBP1, GTSF1, GUCY1B1, HARS2, HAUS2, HDAC5, HIF3A, HIP1R, HMGCS2, HMGN5, HNF4G, HNRNPA1, HPCA, HPS5, HSD17B10, HSD17B14, HSD17B3, HSDL2, HTR2A, HYDIN, IDH3A, IFI16, IGSF1, IL33R, IL4R, IL6ST, IL7, INSIG2, IPO11, ITGA6, ITM2C, KANK2, KATNBL1, KBTBD3, KCTD10, KDM2B, KDSR, KIAA0753, KIAA1191, KIAA1217, KLHDC8A, KMT2A, KRIT1, KRT4, KRTDAP, L1CAM, LARGE2, LAS1L, LETMD1, LIAS, LILRB4, LOX, LPCAT4, LRCH3, LRRC20, LRRC23, LRRC34, LST1, LTAP1, LTBP4, LTC4S, MADCAM1, MAP3K19, MAP3K7CL, MAP3K8, MAP7, MAPK10, MAPKBP1, MAST1, MAU2, MBD1, MCRIP1, MDGA1, ME2, MECP2, MED31, MEF2D, MEI1, METAP1, METTL5, MFNG, MFSD11, MFSD12, MGAT4B, MIA2, MILR1, MLKL, MLX, MLXIP, MMEL1, MMP19, MOG, MPDZ, MPP2, MRO, MRPL3, MRPL38, MRPL43, MRPL46, MS4A2, MT3, MTHFD2L, MTO1, MTREX, MTSS2, MVD, MYBBP1A, MYBPC1, MYO18A, MYO1A, MYO9A, N4BP1, NAA10, NAGK, NAPRT, NCALD, NCAM1, NCOR2, NECAB2, NECAP2, NEIL2, NFE2L1, NFKBID, NFKBIE, NFKBIZ, NIBAN3, NISCH, NKX2-1, NLE1, NLRC5, NMRK2, NOLC1, NPEPPS, NPRL3, NR2C1, NT5C2, NTRK3, NTS, NUMB, NUP107, NUP93, NUP98, NUTM1, OAS3, OAZ3, OCLN, OLA1, OPA1, OPALIN, OSBP2, OXA1L, P3H3, PAEP, PAK4, PAQR3, PARP12, PARP2, PATL2, PAX8, PAXX, PBXIP1, PCCB, PCSK6, PDE6B, PDS5A, PDZK1IP1, PEX2, PEX5L, PGPEP1, PHF12, PHOSPHO2, PIGA, PIGN, PIK3CB, PIK3IP1, PIK3R5, PILRB, PKM, PLA2G4C, PLAA, PLD2, PLEC, PLEKHG3, PMEL, PMS1, PNN, PNPLA8, POC1B, POGLUT3, POLB, POLR2E, POU2F1, PPFIA1, PPFIA3, PPP1R14A, PPP1R7, PPP4R1, PPP6R3, PRAME, PRCD, PRDM2, PRKAA1, PRKAB2, PRKACB, PRKAG1, PRKDC, PRMT2, PRMT3, PROCA1, PRODH, PRPSAP2, PRR14L, PRR5, PSG4, PSMC5, PTCD3, PTK2, PTPRD, PXN, QDPR, R3HDM2, RAB37, RALGDS, RASA4, RASL12, RBIS, RBM3, RCOR3, RECQL4, RETSAT, REXO4, RFC1, RFC4, RGL3, RGR, RGS4, RGS8, RHBDD1, RHBDF2, RHBDL3, RNF14, RPGR, RPH3A, RPL27A, RPL30, RPS24, RPS6KC1, RRM1, RTN1, RTRAF, RUBCN, RYR3, SARS2, SART3, SASH1, SCAP, SCARB2, SCNN1A, SDAD1, SDHD, SEC14L1, SEC14L2, SEC16A, SEC23A, SEC23IP, SEC31A, SELENBP1, SEMA4D, SEMA4F, SEMA6A, SEMA6D, SEPTIN12, SEPTIN9, SETD7, SFI1, SFTPC, SH2D6, SH3BP2, SH3BP4, SH3TC1, SHQ1, SIRT6, SIRT7, SIT1, SLAIN1, SLC22A11, SLC25A23, SLC25A36, SLC39A11, SLC39A5, SLC39A6, SLC39A9, SLC3A2, SLC4A5, SLC51A, SLC52A3, SLC5A6, SLC66A3, SLFN13, SLMAP, SMARCC2, SMARCD1, SMARCD2, SMIM7, SMN2, SMUG1, SNCB, SNX11, SNX31, SP110, SPACA3, SPATA3, SPO11, SPTB, SSH1, ST18, ST6GALNAC1, ST6GALNAC2, ST7, STAP2, STAT2, STOML2, SUMO1, SUV39H2, SYBU, SYNE2, SYT1, SYT17, TACC1, TASOR2, TATDN3, TBC1D23, TBC1D24, TBC1D8B, TCN1, TCP11, TDP1, TEX30, TFDP2, TH, TLK2, TLR1, TM2D1, TMED2, TMEM123, TMEM130, TMEM150A, TMEM150B, TMEM164, TMEM235, TMEM71, TMPRSS4, TNR, TOLLIP, TOP2B, TOPBP1, TP53BP2, TPM3, TRAPPC13, TRIM16, TRIM46, TRMT1, TRMU, TRPV1, TSC2, TSLIG3C, TSN, TSPAN1, TSPOAP1, TSSK4, TTF1, TTLL6, TTYH1, TULP2, TXNL1, TYW3, UBAP1, UBE3A, UBR1, UBXN8, UEVLD, ULK3, UNC5CL, UPP1, UQCC1, UQCRC1, USE1, USP2, USP3, USP53, USP54, USP8, UTP23, VARS2, VAT1, VPS35, VPS39, WASHC5, WDHD1, WDR97, WFDC2, WFDC3, WNK4, XRCC1, XRRA1, ZBBX, ZC3HC1, ZCWPW1, ZFR, ZFX, ZFYVE19, ZMYND11, ZMYND15, ZNF133, ZNF142, ZNF420, ZNF470, ZNF511, ZNF521, ZNF528, ZNF638, ZNF691, ZNG1A, ZNG1E, ZPR1, ZSCAN32, ZWILCH
